Paper: PMC3691285
Source: Rummagene, which extracts columns of genes from supplementary tables. Genes are given as human symbols even where the study used another organism, and not in the table's order.

Column: v1.xml-Table_3-Symbols
Genes (71): LDB3, VDAC1, LDHA, FH, PRKAR1A, ACAT1, AIFM1, CS, UQCRC1, ANXA11, PDHX, DSP, PRKAR2A, ANXA7, ATP5F1C, DLAT, FHL1, HSPA1A, ACAA2, PGK1, S100A8, HSPA9, HSPD1, ATP5F1A, FGB, ALDH2, VIM, ECSIT, LDHD, PDIA6, DLD, HADH, ANXA2, MFGE8, DNMBP, HSPA8, PACSIN3, APOD, HSDL2, JUP, DECR1, ANXA6, FLG2, NDUFS1, FGG, IDH2, SLC25A4, MDH2, ATP5F1B, TUBB, TUFM, SAMM50, CAVIN1, ACOT1, CKM, DLST, LMNB2, SRL, UQCRC2, MT-CO2, CKMT2, PPP2R1A, PKM, ACADM, DSG1, DES, TUBB4B, MYH7, MAOB, PSMC5, ACADVL
